Paper: PMC4741783
Gene lists read by software from the paper's tables and supplementary files (Rummagene). Names were converted to human gene symbols, whatever the organism studied; row order is not kept.

Column: oncotarget-06-33523.nxml--Gene
Caption: target gene expressions were determined by qRT-PCR using specific primers of target genes (Table **2**)  Primer sequences for real-time PCR sequencemRNA primers MMP-1MMP-2MMP-3MMP-7MMP-9MMP-13MMP-14GAPDHCHIP primersBinding site 1Binding site 2Binding site 3No-binding control
Genes (7): MMP2, MMP14, MMP7, MMP9, MMP13, GAPDH, MMP3
